Gene lists read by software from the paper's tables and supplementary files (Rummagene). Names were converted to human gene symbols, whatever the organism studied; row order is not kept.

Genes (13): CHPF CUX1 ZNF44 PMPCB GPAM AHNAK B4GALNT1 ARNT SPEF2 DYSF MARCHF6 QSER1 WDR3
Column: 41392_2020_448_MOESM1_ESM.docx-2-Gene
Caption: cancer. The Neo-DCVac formulation and the overall schedule of administration are shown in Fig. **1**  supplemental materials

Genes (10): UBN2 GAD1 ZFYVE27 CDC7 NCKAP5L IGFBP5 TPM3 CTDSP2 CTH PTK6
Column: 41392_2020_448_MOESM1_ESM.docx-3-Gene
Caption: cancer. The Neo-DCVac formulation and the overall schedule of administration are shown in Fig. **1**  supplemental materials

Genes (12): PHF20L1 ACSL1 DENND1A DNAJC1 CHKB SGPL1 PLCH1 CPD KIF13A CHMP4C KRAS PPP1R7
Column: 41392_2020_448_MOESM1_ESM.docx-4-Gene
Caption: cancer. The Neo-DCVac formulation and the overall schedule of administration are shown in Fig. **1**  supplemental materials

Genes (14): MED12L GREB1L RAD1 FANCD2 FAAP100 CLK3 MYO7A CPOX ABCF3 POLR1G EFCAB14 EXO1 CLSPN SLC15A2
Column: 41392_2020_448_MOESM1_ESM.docx-5-Gene
Caption: cancer. The Neo-DCVac formulation and the overall schedule of administration are shown in Fig. **1**  supplemental materials

Genes (14): CCDC69 TP53 PIGO TBC1D32 FBXW8 SLC15A2 MAN2A1 NPHP4 ZNF551 SPATS2 TGM3 RBM26 IDO2 ZNF300
Column: 41392_2020_448_MOESM1_ESM.docx-6-Gene
Caption: cancer. The Neo-DCVac formulation and the overall schedule of administration are shown in Fig. **1**  supplemental materials

Genes (28): TENM2 MKRN3 SNX14 GUSB CYP51A1 TP53 FADS2 ATN1 COL16A1 KMT5A CNOT12 ASPM THAP9 NCKIPSD VPS13D FUCA2 GPATCH2L KIF1A C2orf69 MATCAP1 SACK1B LRRC24 EPHB4 CARD6 ANO6 RREB1 CDC25C RPTOR
Column: 41392_2020_448_MOESM1_ESM.docx-7-Gene
Caption: cancer. The Neo-DCVac formulation and the overall schedule of administration are shown in Fig. **1**  supplemental materials

Genes (11): INPP5J SRPRA TBL3 QRICH2 DDX60L TMEM120A EGFR E4F1 ADNP2 ZNF506 BBX
Column: 41392_2020_448_MOESM1_ESM.docx-8-Gene
Caption: cancer. The Neo-DCVac formulation and the overall schedule of administration are shown in Fig. **1**  supplemental materials

Genes (12): ANKRD17 SACS EGFR SRP9 SUPT6H DESI2 FOXF1 DHX30 WRAP73 PCDHAC2 RHOA SLC22A31
Column: 41392_2020_448_MOESM1_ESM.docx-9-Gene
Caption: cancer. The Neo-DCVac formulation and the overall schedule of administration are shown in Fig. **1**  supplemental materials

Genes (20): NHEJ1 LTO1 RETREG3 ZMYM2 POLE4 CYB5R3 BIRC2 RNF115 SCAP SMAD2 NOTCH2 LLGL2 TRIM3 PTEN SNX5 STAT6 SIDT2 MFSD6 FAM120AOS ACRBP
Column: 41392_2020_448_MOESM1_ESM.docx-10-Gene
Caption: cancer. The Neo-DCVac formulation and the overall schedule of administration are shown in Fig. **1**  supplemental materials

Genes (16): ATXN1L TMEM117 TPP2 BRINP1 TP53 WDR3 GRM4 DOCK10 CCDC180 TENM4 CACNB4 DBT SCN3A LRRIQ1 WSCD1 GLB1
Column: 41392_2020_448_MOESM1_ESM.docx-11-Gene
Caption: cancer. The Neo-DCVac formulation and the overall schedule of administration are shown in Fig. **1**  supplemental materials

Genes (14): MSRA KDM5A JAK1 GUCD1 TPGS2 CALCRL SLC12A4 NPBWR1 NR4A1 CHPF SOX30 FEZ1 SMOX PLS1
Column: 41392_2020_448_MOESM1_ESM.docx-12-Gene
Caption: cancer. The Neo-DCVac formulation and the overall schedule of administration are shown in Fig. **1**  supplemental materials

Genes (14): NFE2L3 SLC35D2 ZNF292 BICD1 COG7 CYRIB DSCAML1 PPP2R3A BCL9L LGALS3BP TNRC18 OXA1L DGKZ APOOL
Column: 41392_2020_448_MOESM1_ESM.docx-13-Gene
Caption: cancer. The Neo-DCVac formulation and the overall schedule of administration are shown in Fig. **1**  supplemental materials

Paper: PMC7817684
